Paper: PMC11339960
Gene lists read by software from the paper's tables and supplementary files (Rummagene). Names were converted to human gene symbols, whatever the organism studied; row order is not kept.

Column: SC-015-D4SC03190C.nxml--Unnamed_1
Genes (5): CPA1, CPA2, CPA3, CPA4, CPA5
